Paper: PMC8178986
Source: Rummagene, which extracts columns of genes from supplementary tables. Genes are given as human symbols even where the study used another organism, and not in the table's order.

Column: SC-012-D0SC03636F-s002.xlsx-FAIMS_single_neurons_nomalized-Gene_Symbol
Genes (1955): SSB, SYVN1, YWHAZ, PSMC3, TRIM2, DCD, TMEM38A, ARMC6, NDUFA13, NPHS1, WFS1, CDIPT, RPS19, YKT6, SLC2A3, YWHAG, EPDR1, SLC51A, DCUN1D4, PLP1, MYH10, CKAP5, PTPN11, ARHGDIA, IPO11, APOL2, USE1, EIF3L, COPS7A, MAPK3, NOVA2, EIF2B4, MAPRE3, TBCB, LAMB1, FTL, PYGM, HACL2, DPM3, RCN1, KIF16B, EPS15L1, SLC25A3, ELAVL3, TMED2, TM7SF2, WDR1, STIM1, ATP6V1H, DYNC2I1, MTNAP1, BPIFA1, RHOT2, NSF, FBLL1, PCDHA10, CD47, SH3GLB2, EIF6, SNX17, EZR, GET3, KRT6A, ARCN1, RPL27, NUDCD3, DHCR7, TARS3, TMEM52B, DHX57, GLB1, HSDL2, GDNF, SEC23A, FDX1, EML2, DHX9, PRCP, H2AC20, APP, ANXA2, GNG12, ALYREF, MBP, CADPS, TUBGCP6, MTX3, HSPG2, RGPD1, CCT6A, GHITM, MYO7A, PSMC1, LSR, DBI, CAPRIN1, ACADM, YES1, DNAJC5, AKR1E2, HSPA5, RPL23, RPS9, PCYT2, LAMA2, KNG1, OXCT1, WIZ, PKN1, NIPSNAP3A, FKBP4, SPAG9, APMAP, TDRD9, YWHAE, TXNRD1, IDH3G, MCU, PACSIN1, SCG2, RPL36, CPNE3, POGLUT1, DECR1, BCAP31, GRHPR, ENO1, RPS2, NAGK, CRYAB, COX7A2, AP3D1, CDC42BPG, PSMD3, C2CD2, CISD1, HSD17B8, P4HB, BRI3BP, SYN1, RALGAPB, ZNF529, PNPO, ACAA2, STATH, RARS1, HSPB1, FAM186A, RAB11A, GATM, HTRA2, WDR47, ABCA8, RRAGA, GOT2, RPS23, IARS2, HINFP, ARF5, ARPC3, RPS27L, NDUFS1, SF3B1, DIRAS2, NDUFS4, KCNAB2, UBXN6, ASNS, PSMD1, CPSF6, ASB4, EIF3K, ARPC2, CORO2B, SSR4, GOLGA4, OGFOD2, APOD, RND2, FTH1, CTH, FKBP9, VAMP1, RAB3A, PARP1, MDH2, PROB1, CCT8, BGN, ATPAF1, MAPRE1, S100A8, DBN1, VASP, DNAJB2, SH3BGRL, PRR4, PDCD10, LARP1, LCMT1, RPS29, ETF1, MINK1, SON, PAFAH1B3, LYZ, TRAPPC5, EIF2AK2, HERC2, RAD23B, KTN1, LMNA, MRPL18, TLCD3B, DIRAS1, HPCAL1, PSPC1, OFD1, ATP13A2, MAP1B, SPCS3, HADH, SLC25A4, RPS10, VPS35, TBCD, SART3, MYEF2, SUGP2, HBG2, RGL3, ALDH1A2, NDUFA2, ZNF622, AK3, SORT1, RAB18, TNPO1, ABHD12, MAP2K2, PMP2, LRRC10B, KIF2A, XRCC6, VDAC3, HAL, LAMB2, PPIF, SDHA, TBCC, PPP3CA, IDH2, AHSA1, MYL6, ACTN4, TET3, PREB, NPEPPS, PFDN6, COPG1, KRT14, BDH2, VPS45, HAPLN2, USP14, MRPL24, ARGFX, SMS, LARP4B, CEP290, FRMPD4, ACAD8, MT-ND4, PRPH, MTCH2, IL22RA2, PLIN3, PITPNM1, CLIC4, PIGR, COX6C, HNRNPK, RPL14, GDAP1L1, CELSR1, HEBP1, HSDL1, ARFGEF2, NAA15, PGK1, ADARB1, RPL38, ASPNAT, SACK1C, WDR13, TM9SF3, VDAC2, PSMD12, COL1A2, S100A7, HNRNPC, VPS4B, IDS, NDUFB11, PPP2R1A, AAK1, MRPL37, B4GALNT1, CST6, HSPA9, GNAQ, ACADVL, PIN1, DMXL2, NAPG, SRSF7, SRSF2, C9, RPL5, EIF2S1, GAPDH, PER1, NACA, ASAP2, LCP1, DSG1, PI4K2A, SUCLA2, CASKIN1, OAT, ETFDH, MRPS2, RAB14, SEC14L2, UCHL5, LAP3, ABCF1, SPTBN4, TUT4, SLC1A4, RABGGTA, CIAPIN1, RNF40, FLII, KIF1A, FAM120A, DDX5, ATP1A2, ABHD14B, KRT10, PRRC1, BAG6, CNTNAP1, RPL7A, SRPRB, SEC11C, ANKRD40, EIF2B2, PRAF2, KANK4, GET1, SERINC1, SNTA1, NCEH1, CRYL1, PC, BBS10, ZBTB10, CTNNA2, HTN3, CHL1, PSAP, ELAPOR1, ANXA3, C1orf21, TUBAL3, GART, SACS, PRKAA1, PEA15, BLVRA, TXNDC5, EMC10, NDUFAF4, ME1, RNH1, NRG2, RPL10, AHCY, ISCA2, STXBP1, HADHB, STAU1, BPHL, CAPN2, KATNA1, OR2K2, TBC1D2B, FAF1, CTSD, CHP1, TCERG1, KIFC2, HARS1, BEND7, MAGED2, MAPK9, EIF3D, CCDC102A, PPP1R7, NUDC, ME2, TERF2IP, PMPCA, PCBD1, ALAS2, PHB2, VCAN, HEPACAM, HSPB6, CANX, STBD1, TMOD2, RPL4, PPP1CA, FKBP2, ARFGAP2, CTSC, COPS2, TF, ATP5F1B, ESD, DNM1, ATP1A3, TESK2, LAMA5, SERPINB12, GUCY1B1, MOGS, ALDOA, SIL1, ZDHHC17, COL6A1, PDIA4, NQO2, DNPEP, RUFY3, PADI2, DNAJC7, CSTB, COPB1, UCHL1, COX7C, FH, G6PD, TBCCD1, PDXP, PIM1, PSMB4, WARS1, PRSS50, TXNL1, STOML2, SCD5, NENF, VAT1L, YWHAQ, TPX2, DDX17, ATP2A2, DDOST, KPNA3, SYNCRIP, SMG8, RDH14, FNIP2, GRIA4, SYP, MAP7D1, ETFA, GNAI2, MRPL17, NUTF2, CYB5B, INO80, RER1, CDK1, CARD6, UPF1, TPT1, ARL6IP5, MRPS31, EPB41L2, MRPS30, ATP5MG, RPN2, UFL1, EEF2, KRT5, TLN1, G3BP1, CSDE1, PPP1R14A, LSS, GRPEL1, SNX3, RPL31, SORD, BLTP1, RPL34, CHID1, PAK3, LRRC47, TPD52L2, MACF1, LYRM4, VSNL1, CLIC1, MAPK1, SH3GL2, EIF3I, LRRC59, HAPLN4, DPYSL2, DCAKD, MSX1, CAPNS1, FXR1, SEC61B, EIF4G3, GM2A, FKBP8, CDH23, VCP, SLC2A1, FIBP, PPM1F, EIF3G, MYO6, NCKIPSD, ACTB, CDS1, GSTM3, UBA2, CCDC154, SFPQ, IDH3B, HEATR5B, EMC1, MAG, TALDO1, TMEM205, MCAM, UQCRC1, CCDC127, C6orf136, ERGIC2, MDH1, STT3B, ANK1, PRXL2A, HINT2, ARPC1A, NUDT16, NARS1, HNRNPR, SF3A3, ACTR3, TUBA4A, ISOC1, AK1, NDUFB4, NDUFS7, ANK2, DTNB, ENPP6, SCYL1, ATP5PF, MRPS27, RPN1, TUBB2B, GSN, PPFIBP1, CLASP1, CAP1, COL3A1, EPB41L1, DNAJA3, CISD2, RAB1B, TUBB, RPL27A, AP3S2, HNRNPH2, ADD1, TBC1D15, KCNA1, RPS4X, AP2M1, RPL19, ACSF3, PGRMC1, ANP32A, PGM3, PSMC2, FGB, DNAJC6, TECPR2, PSMD13, LARS1, TMLHE, SLC25A1, GSPT1, MT-ATP6, PURA, HSP90AA1, OSBPL8, IRX5, CUL1, TBC1D8B, HLA-B, ADCYAP1R1, HNRNPUL2, FXR2, DCTN2, TRAP1, USP47, ARGLU1, HPX, UQCR10, DNAJB11, DHX29, RPL36AL, USP9Y, PSMA5, RAB3GAP2, BNIP3, VWA8, ARL5C, ANXA5, AP3M2, ATP6V1A, LAMP1, APRT, DIP2B, LDHB, S100A4, SDHAF1, IGSF10, LRP1, SIRT5, PRUNE2, HECW1, RBFOX1, PDK3, GANAB, LRPPRC, CAPZA2, CCDC22, RAB7A, ADK, GPD1, HADHA, CLVS1, SERPINA12, AARS2, TUSC3, PCDHB11, PRKACB, DPT, ABCB8, UNC5C, UFSP2, PHKA2, MAP1A, DIS3L, EIF4A2, SDCBP, TMOD1, LDHA, AIFM1, MRPL45, SH3BGRL3, ISCU, KBTBD11, ATP5PO, PMVK, FSD1, ACSF2, CA8, MOCS2, CYP51A1, CPSF7, TFRC, HNRNPH1, MTX2, NEMF, SERPINB4, SLC25A10, RUNDC3A, RPS21, DCLK2, RPS18, CNTN1, SOD1, PSMD2, EIF5A, SEC22B, PFKFB3, SLC5A7, EIF4G2, SPTBN2, ATP6AP1, AP1G1, IPO9, TECR, LMNB2, CAND1, DYNC1I2, DHRS7, NEFH, PTPRZ1, SLC25A25, PLEC, DHX15, COL12A1, PLK1, RPL37, MAN1A1, PPIA, UGP2, EEF1A2, RPL6, TPP1, PFKP, SFXN1, YWHAB, FDXR, PABPC1, TARDBP, PSME1, TPPP, BKGD, OPA1, CBLN1, MTCL3, EEF1A1, ACTA1, SRSF4, MECR, SKP1, PA2G4, PARK7, ZNF484, CHMP4B, PSMD5, NDUFS5, FKBP3, SRSF6, AARS1, PDHX, TFAM, SLC17A6, PCBP3, PPP1R3D, PPT1, GUCY1A2, DHX30, GSTP1, NBAS, MFN1, SF3A1, AP2A1, TRAPPC8, DSC1, C1QBP, STAT3, IQGAP2, SEC31A, ALDH4A1, ACAA1, UGGT1, TAPT1, SRRM2, CRNN, IGFL3, H2BC18, ZBTB16, CCT3, SPTB, SEC62, LAMC1, CPE, WDR25, GFPT2, MTCH1, TST, SPTBN1, TSPAN3, FLG, KLC1, IARS1, PRDX2, EPHX1, SHROOM3, VTN, PDIA3, COASY, PHACTR1, NEFL, MDN1, SARS2, GBE1, SEC13, ITGA6, RTCA, PAICS, PCMT1, GALNT5, RABL3, SLC1A2, OPA3, NUCB1, SFXN3, SLC27A4, PABPC4, DARS1, ADAR, TMEM65, YARS1, HS3ST1, SEZ6L2, ERP29, TOLLIP, PFN1, VPS33A, LMAN2, VTI1A, F13A1, ACBD3, RYR1, NDUFA9, ARL6IP1, S100A6, PITHD1, MBLAC2, GLG1, ACOT13, DCTN1, RPL30, LNPEP, UBE2O, LMBRD2, CAPN1, SLC25A22, COX5A, SRSF1, FLNC, ACSL6, DDX3X, PRKDC, FECH, CTSB, SIRPG, PCYOX1, ATP1A1, FOXD4L1, CA2, ARPC4, CCT4, RPS15A, TOPBP1, ELMO2, MRPL27, RTN1, CRYBG3, GPR157, PFKM, IPO7, PTGDS, CS, SBSN, GLUD1, COPA, ECHDC1, SRP68, PSMC5, DRG1, NONO, ALDH3A2, RPS6, LUC7L, PCYOX1L, TRA2B, PPIL1, TUBB4B, AFG3L2, HK2, MAOB, UCHL3, TBC1D9B, SLC25A5, PDHB, MOG, INTS1, DDX1, LETM1, TUFM, RPL21, MSN, GOLGA2, DCXR, EIF2B5, TUBB2A, AHCYL2, RDH13, NID1, SYNJ1, RPL22, PLCD1, ANXA7, TOM1, STK39, RAB8B, CMAS, PDHA1, EIF3A, CEND1, TMEM97, RPS11, PALM, CKAP4, RAP1B, ALAD, CRTAC1, PPP1R3F, LPCAT4, RPL13, SLC25A11, GIPC1, CACYBP, DLST, PGLS, BPNT1, XPO1, M6PR, SLC25A12, SYNE1, SNAP91, GGH, HSPD1, CAMK2D, STRAP, UBE2N, RPL12, TCP1, HSPA12A, RALY, TPI1, DIABLO, ALB, RPS25, PYGB, CARS1, NDUFB5, GOLGA1, SLC41A3, COMT, HOOK3, PSMA1, HBB, RPS12, IMMT, NAP1L4, COL21A1, RPL35A, TPPP3, STS, GLRA3, RIOK3, RABEP1, CDKN1C, AP3B2, SLC25A20, OGDHL, PCCA, COL14A1, TUBB4A, SPATA20, FDFT1, RALA, UQCRB, FABP3, PSMC4, RPL11, SNED1, TMPRSS9, SAE1, BLVRB, CYP27A1, MFN2, DSP, KRT9, PLCD3, CMIP, ATP6V1D, STXBP6, PSMB6, COPE, HK1, LAMP2, MVD, DDX23, YWHAH, RANGAP1, RPL28, ACAD9, ASB7, COL6A2, PSIP1, NDUFA12, ACTR2, STMN1, ME3, NPM1, EMC8, NDUFB9, HYOU1, PRDX6, RRM2B, MARCKS, LACRT, HSD17B12, MXRA7, MTSS2, EMC7, UBA52, GFAP, PPP2CB, EIF2S3, ATP6V1B2, CAPZB, VPS26B, MRPL38, RPS3A, ATP6V0A1, HNRNPU, NCOA7, RPL15, RPS8, PARP14, NDUFA10, AAAS, GLS, NIT1, IGSF8, ITIH4, PPM1D, CNPY2, GOPC, LRP8, PLD3, TET2, TAGLN3, AP2A2, COPS5, FSCN1, COQ10B, CDS2, CALU, NNT, LONP1, MGST3, C6orf163, ERP44, FKBPL, CSE1L, A2M, ABCA13, SORL1, HSD17B4, PIGS, ELAVL1, KRT74, L3HYPDH, BTF3, HP, PITPNA, FBN1, ESYT1, LPCAT2, TM9SF4, PPIP5K2, EIF4B, ABAT, CCDC6, UBE2M, SCARB2, SRSF11, STUB1, DNAJA1, PTCD3, SACK1F, ADH5, OSBP, IDH3A, OLA1, GOLGB1, RAC3, PDCD6, UNC5B, STT3A, FAM168A, CYRIB, FDPS, RPS7, PPM1B, ARHGAP22, EIF3E, KCNK18, CACNG6, ATP5IF1, TXNRD3, MYH9, JAGN1, DNMBP, NAPA, COL17A1, COX7A2L, RAB5C, PDXK, IQSEC3, LMAN1, PKM, ECHS1, ATP5F1D, BCS1L, ALG1, STIP1, GMPR, PGD, XPO7, ACOT1, UBE2L6, NDRG2, RBP1, KIF5C, SLC3A2, COL6A3, ADAM30, GDPD3, CEP135, HECTD3, KIAA1671, UNC119, ABHD16A, OSTF1, APOA1, SCO1, PRDX5, WWC2, RBM39, XPOT, HSPB8, TYSND1, SLC26A5, PPA1, VAMP7, THEM6, AP2B1, ATAD3B, PSMC6, MIF, PFN2, DDX6, AK2, CFL2, NDUFA5, ATP6V0D1, MRPS26, CAMK2B, NCLN, SELENBP1, UQCRFS1, SACM1L, FABP7, WDR72, PHGDH, GSS, CMPK1, AP1S2, CLTC, CSNK2A1, CCDC13, CDC37, EIF4H, S100A1, GNL1, CEP112, LRPAP1, PRB2, GPAA1, CLU, PRKAR1B, DYNC1I1, RPL18, RAB21, SIGMAR1, RELCH, OXA1L, PPRC1, WWOX, KIF5A, TBCA, ERLEC1, MYT1, VAT1, ALDH6A1, COX6B1, VDAC1, GPR179, ZNF195, GNAO1, TOMM34, CYC1, MX1, RPL24, XRCC5, EDF1, STOX1, CSTA, NF2, NDUFA6, EIF4E, NEDD8, FARP1, CDR2L, NIPSNAP1, HINT1, SNX12, SEC24B, AIP, KIF21A, PALM2AKAP2, EEF1E1, RPL8, PGM1, CPD, DPYSL3, TRIM8, PAM16, EPHX4, CAT, RAB6A, HSD17B10, DIPK1C, CHODL, COX5B, UBR4, CD99, COPB2, ATP5PD, AUTS2, EIF4G1, EMC2, REEP2, KATNBL1, FRMPD3, CAPG, GOLGA3, ATP5ME, DRC11, GPR17, HDLBP, TMX2, HIBCH, MEI1, SPR, LZIC, RCN2, MAOA, ZFP41, ACP2, YIPF6, CACNA2D4, ACLY, SLC9A7, NDUFS2, FAF2, CNNM2, SH2D4B, APOE, SLC66A2, MMP1, PAX3, BNC1, VPS53, CWC22, IKZF3, RPL9, SLC35B2, PDCD6IP, GNG7, CNOT6L, SPTAN1, TNFAIP3, RPSA, CST3, MYH14, ADAT2, SLC12A5, ALDH7A1, NDUFV2, AGMAT, MYO5A, APBA1, RAB35, RPAP3, GPD1L, NPC1, BABAM1, CECR2, SCRN1, OTUB1, GDI2, AUH, SSBP1, S100A9, TMED10, GFUS, CLTA, PSMD14, TARS1, MAP6, APOO, SCFD1, PRKG2, AMPH, STARD9, CYB5R3, ILF2, MTDH, COPS8, ATP6V1C1, COPS6, MARK1, SYNJ2BP, ACADSB, CLCN6, ERMP1, GPD2, EIF3F, APEH, SLC25A13, B3GAT3, ZNRD2, H2BC21, RYR2, LGALS3BP, AGAP2, DYNC1LI2, CHPF, NPM2, SHMT2, GGT7, LDHD, RPS28, VTI1B, TNR, G3BP2, SNRPD2, MPST, HSP90B1, C8orf82, CCDC170, TUBB8, SNRPB, ADD3, VCL, DCLK1, ARMH4, PRSS1, RPS3, CALR, RPL13A, GPI, ATP5F1C, ENTPD1, FGF1, SPICE1, SNX27, GIT1, DYSF, AHNAK, DDAH2, GYS1, NMT2, SDHB, SLC25A29, PURG, KRT16, PITRM1, AHCYL1, ARMCX3, TXNDC17, PPM1A, TRAPPC14, RAB10, PSAT1, TMEM11, GJA1, TXNDC12, PGAP1, OGN, CRMP1, ACHE, CLTB, SRSF3, HBP1, RAB5B, RBCK1, RPS24, BCAN, QDPR, PSMB1, APPL1, STX12, USP5, ACO2, VAPB, TKT, NDUFA11, HBD, SEZ6L, EIF3B, PRDX1, RPS16, NUBPL, IPO5, HNRNPA1, PLXND1, SIPA1, DNM3, ARG1, ECH1, COXFA4, HNRNPA2B1, BRPF1, CSRP1, SLC9A6, HEBP2, ERC2, CHAT, CPT1A, KATNIP, SV2A, MAP1LC3A, LYNX1, RPL26, HSP90AB1, WDR37, ALDH5A1, CORO1B, MYH7B, DNAH9, NDUFAF3, STX1B, FGA, GOT1, EHD3, SERPINA1, NOP56, TPRG1L, EEF1G, SAR1B, QPRT, MICU1, HSPA4, CRK, HUWE1, TSPO, NOMO2, PSMA4, ABCF3, SLC4A4, CRAT, VPS51, HDHD3, VIM, AIMP1, DBNL, TMT1B, UQCRC2, PRKRA, RSL1D1, ISCA1, NDUFS8, SASS6, OXR1, KRT2, GRSF1, TRAPPC3, TXN, NT5DC3, ATP1B1, GMPR2, ACOT8, EMD, NLRP10, FASN, EPRS1, LYRM1, GLUL, ATP5F1A, CD44, SOD3, WBP2, HMOX2, ACAT1, COTL1, RHOB, CLIP2, AP1B1, PMPCB, RBMX, AP1M1, ASPH, CYB5R1, RAP1GDS1, PEPD, CLPTM1, VSIG10L, ETHE1, CYFIP2, SND1, STARD3NL, TIMM50, MAST1, COL1A1, USP7, HSPA8, PRB3, CHCHD3, TOM1L2, HRNR, CLCN7, ERCC6L2, MRPL43, PLBD2, SNAP25, TRIM3, ARRB1, ALDH1A1, PEBP1, RBM15B, ZNF326, NFS1, CEP250, CC2D1A, ACACA, RAB2A, RPS13, COA3, TFAP2B, FARSB, SERPINA3, TFG, SERPINC1, TP53BP2, GABARAPL2, ARL8B, RHOC, COG8, PHB1, EIF3H, OR51S1, ECPAS, MYO5C, RNF213, BCKDK, ARL8A, ANXA1, FAM174A, DDT, SYT2, NFASC, GK2, CADM4, THRAP3, DMKN, ACTR1A, SBDS, DDAH1, RICTOR, GMFB, AP2S1, RPL35, ALDH9A1, HTT, NUP155, RRS1, ELAVL2, FBXO2, PSMD8, LYPD3, JAK3, CCDC92, EEF1D, ASAH1, HINT3, ATP9A, HABP4, NKD1, FARSA, SNCB, ATP2C1, SNCG, PPIB, ALDOC, ATP6V1E1, CMBL, COX7B, RPL10A, RAB6B, CTIF, NCAM1, SNRPD1, SRM, ACYP2, UBA1, RALGPS2, SCFD2, SLC7A5, GALNT12, RPL3, CAMKK1, CTNNB1, CCT7, C1QTNF9, MT-CO2, KPNA4, PSME3, DYNC1LI1, NDRG4, ANXA11, NDUFV1, SULT4A1, HAGH, HNRNPD, ACAT2, KPNB1, CUL4B, RHEB, DBT, EIF5, CCDC14, DST, L1CAM, SEC24C, OGDH, DNAJC30, UBAP2L, RPS5, HCRTR2, CCT5, RBM33, FABP5, ETFB, UQCRH, CAPRIN2, NACAD, GNB1, DNAJB1, NDUFB10, CRELD1, DOCK10, GDI1, IRGQ, DNAJC10, DRC2, S100A12, NUCLEOLIN, SRI, BLMH, NEFM, EEA1, RAN, SYNGR3, TSFM, GRB2, RPS14, HSPE1, DDX39A, HNRNPL, PSMB5, EPB41L3, BTF3L4, RPL7, UQCRQ, CLVS2, COMMD2, TUBA1A, SLC8A2, COX4I1, ENO2, TWF1, CFL1, PRNP, VPS18, CUL3, HSPH1, ATXN2, SNX6, NDUFB3, DNA2, DNM1L, WDR7, HNRNPA3, SLC22A17, DNAJC11, CYTH4, CNP, NME1, CRYZ, AKR1C1, TFAP2D, ZNF496, NPTN, SEC23IP, SUGT1, PRB4, CAMSAP3, ARF3, PRKAR2A, PRPS1, SNRPD3, RPLP2, RPL23A, MGAT5, GPS1, VPS52, GSK3B, ATXN2L, DIS3L2, ILF3, TMED4, EFEMP1, LANCL1, GOLM1, PCSK1N, SEL1L, SET, GBA2, ATP5PB, NDUFS3, CEP170, PFKL, TACO1, TMX4, CAP2, CTBP1, RTN4, FRY, SLC25A6, MCAT, PSMD6, DLD, MAPRE2, HSPA2, DPYSL5, RDX, CHCHD6, GALNT2, SAP30, GDPD1, LSAMP, ARHGAP10, MRPS34, CALB2, PSMB3, PCBP2, OPTN, ARF4, TPM3, DCC, HNRNPH3, PHYHIPL, NCDN, SAMM50, EDC4, PSMA7, ALDH2, ARFIP2, DLAT, PTPN23, PDZD8, TIMM44, KLHL24, C3, EIF4A3, SRSF9, PRPSAP2, HOXD11, H2AZ2, DAO, ANXA6, UBE2G1, TPM4, PAFAH1B2, CPNE6, COL4A2, TRAF4, RTN3, UBQLN2, KHDRBS1, ATP1B2, NAPB, SHPRH, DNAJA2, GNG10, MAP2, CRABP1, PRKCSH, HAUS7, BSG, COPS4, CYCS, C2CD2L, AP3S1, AKR7A2, JAK1, MRPL46, MIA3, S100B, PSMB2, PPME1, AASDHPPT, ELAVL4, COPG2, BDH1, HNRNPM, KEL, LHPP, CKB, RECQL, SERPINB3, TUBB3, EIF3CL, SCAPER, CYP4A11, RPS20, AKR1B1, MFF, RAB4B, SNRNP70, CNDP2, RBM4, VAPA, PACSIN2, HRG, ATP5MK, PRPF39, VPS4A, FLNA, KYNU, LMF2, CCT2, PIGK, TMEM109, PGBD5, RPS15, KRT1, SFXN5, DSC3, C5, SSR1, RPLP0, MSR1, BAZ2B, PBXIP1, DNAJA4, TMEM167A, WDR87, PGAM5, FLOT1, USO1, TTC1, TMED9, FGG, EXOC8, CCDC47, PSMD11, PSMA6, RAPGEF3, VPS29, ACOT7, RPL17, QPCTL, ADSS2, DYNC1H1, RHOT1, GFM1, COPS3, ABHD11, PRDX3, PTBP2, PCCB, TMEM64, ENDOD1, ATL1, KARS1, EEF1B2, MT-CO3, ZFHX2, MVP, PSD3, AK5, SLIRP, INA, CA1, NDUFB6, GLO1, PSMA3, LGALS1, TPD52L1, PDIA6, ERGIC3, PCBP1, STOM, RPL18A, ANLN, OCIAD1, EFHD2, NLRC5, MATR3, GPX4, BSCL2, AVL9, CRP, RAB11FIP5, NCAN, AK7, AKAP12, MRPS24, SUCLG1, TGM3, TM9SF2, CDC50A, SNRPG, AIMP2, TMEM33, CTSZ, PRDX4, ACSL3, TADA3

Column: SC-012-D0SC03636F-s003.xlsx-1118_HCMP_2minPep_Volcano_T-tes-Unnamed_1; SC-012-D0SC03636F-s003.xlsx-1118_HCMP_2minPep_Volcano_T-tes-Unnamed_20
Genes (1075): SPAG9, SERPINB12, PHB2, HNRNPH1, OLA1, RPL18, ALDOC, CCT7, OXCT1, ARL6IP5, PCBP1, SEC22B, CCT2, MYO5A, PIN1, PSMA1, RPL19, RPS4X, NOP56, UGGT1, SUCLA2, MTCH2, CKAP4, PRB3, KIF5C, EIF4B, CLTC, CAPN1, ALDH5A1, ME2, PRCP, CCT4, MCAM, RPL18A, PDHA1, CNPY2, NPM1, PRDX6, LMAN1, UBAP2L, ALAD, ARPC2, HSPG2, ACTN4, EIF3D, COPG1, CNTN1, HADHB, SPTBN1, NUDT16, DHX15, CNDP2, PFKM, NDUFS3, LYRM4, NDUFA10, NDUFAF4, RRAGA, PRDX5, HNRNPH2, TOLLIP, CRAT, MAPK3, CTSZ, DNAJC6, LGALS3BP, KRT9, PSMA7, NAPB, NME1, HNRNPA3, ANXA6, HNRNPM, TUBA4A, UQCRC1, S100B, RPL15, APOA1, S100A9, DCTN1, SEC24C, CRYAB, DDAH2, EIF3A, IDH3B, RPL7A, PSMD2, MATR3, CADPS, PSMD6, ABAT, HINT1, HUWE1, PRR4, SFXN5, QDPR, GRHPR, SRPRB, SCARB2, SLC2A3, TPPP, RARS1, LAMB2, PTPN11, ATP6V1A, HECW1, HAL, HMOX2, RBMX, PHGDH, ACP2, GDPD3, PPP2CB, ACSL3, ACOT1, TXNL1, PABPC1, GLG1, CLPTM1, CAPN2, PA2G4, DSG1, EIF4G3, MFF, B4GALNT1, TM9SF4, CNTNAP1, RTN4, TPM4, RPS9, SRSF1, PFN2, ESYT1, DDX17, PPIF, AK3, ATP6V0D1, ABHD11, PSMC4, SRI, CDIPT, WDR1, TM9SF3, UCHL1, RPS18, PSMB6, TPI1, DNAJA1, DCXR, PRKAR2A, COX5A, CAPRIN2, VIM, UGP2, SLC25A25, RBM4, MTX2, HYOU1, PSMA3, ITGA6, VCP, EIF4H, ATP13A2, MARCKS, FLNA, SLC25A13, NCLN, CSTB, OTUB1, CDS2, ELAVL3, FLNC, ATP5F1D, ALDH9A1, RPL35, STXBP1, MAP2K2, VPS18, SLIRP, SNX27, RPL27, RPL10, TKT, LONP1, EEF1E1, PSMD11, EMD, SNRPD1, NAPG, IDH3A, MDH1, CPNE3, RPL28, RAB4B, COPS6, FARSA, DLST, SLC25A5, FKBP3, GRSF1, CLIP2, PSMD1, PCSK1N, NDUFS1, RPL5, PPT1, DNAJC7, CYRIB, DDOST, PYGB, APOO, ATP5PF, PDXK, CLTB, ARCN1, PLIN3, ARPC4, CTBP1, NDUFB3, ATXN2, EZR, TUBA1A, RCN2, SPTBN2, UQCRB, ATP5F1A, LYZ, VDAC2, ACAA2, PIGR, RPL8, ALDH7A1, GSN, NUCB1, ATP6V1C1, MTCH1, PPM1F, SPTBN4, BCAN, IRGQ, PSMB1, ANXA5, ENO1, LAMA5, PADI2, EIF3I, MACF1, TUBB, CPT1A, ABCF3, PYGM, LRP1, SH3GL2, KIF5A, VAMP7, TUBB3, APOE, NDRG2, GNAO1, STS, MDH2, FTH1, MAP2, PSMD8, NDUFS2, C9, PACSIN2, ECHS1, S100A7, RPS25, TAGLN3, ERP29, TRAPPC8, SRSF2, GBE1, SLC25A10, TAPT1, ATP6V1H, ADAM30, FSCN1, DSC1, BLVRB, CKB, MAOA, AHCYL1, LACRT, IARS1, PCYOX1, SLC25A11, SEZ6L2, PSMB2, YWHAE, SBSN, LAP3, IVD, ILF2, RPL30, SEC24B, AP3B2, ATP6V1B2, CTIF, RPL23A, PGRMC1, IMMT, RPLP0, ACTR3, RPL4, TUBB4B, PRKDC, PNPO, DHX9, BSG, DLAT, FARSB, OGDHL, DBN1, RPS20, GSTM3, NNT, FXR2, TOM1, PSMD5, OAT, HARS1, SRSF3, SACM1L, DNAJC11, RAN, IPO7, PSMB5, ENO2, RHEB, NAGK, SV2A, NOVA2, STOML2, DST, CAPZA2, FGB, AP2M1, PEPD, YWHAG, EIF3CL, GPI, RPS15A, NACA, NARS1, ANXA3, SPATA20, SLC25A4, LRRC59, PAFAH1B3, TSFM, SNRNP70, PRKACB, CARS1, VDAC3, STAU1, NUDC, RPL9, SORD, SARS2, UBA52, SLC25A22, HSPA8, TALDO1, NDUFA9, HTT, SERPINB4, SYN1, RBFOX1, PCBD1, PDIA4, EIF4E, FH, FGG, RPS23, KRT10, VCAN, NEFL, H2BC18, TPM3, KIF2A, ALDOA, PRDX3, LGALS1, GDI1, UQCRC2, OCIAD1, AUH, ETFB, EEF1B2, AIFM1, AKR1C1, ALB, ANXA2, GNB1, SFPQ, PCBP2, ILF3, RPL24, NIPSNAP1, STATH, HSDL1, ATXN2L, CA2, MCU, RPS6, SOD2, PSMC1, DDT, TUFM, RPS8, IARS2, STT3A, SND1, NDUFB4, COXFA4, EMC1, PGK1, VPS35, SRP68, PMPCA, GLS, HNRNPU, PURG, SNAP91, MBLAC2, CAMK2G, COPS4, LDHB, RPL13, MRPL43, DHX30, CA1, COPB2, RAP1B, MAG, YKT6, ATP6V0A1, UBA1, C3, COL1A1, PSAT1, ADD1, NCEH1, SSBP1, EEF1A2, ACAT1, NPTN, RNH1, MAPK1, RPS28, RPL12, RAB2A, MBP, SFXN1, ATP1A3, RPL35A, ANXA11, CLU, OGN, EIF5, SBDS, NACAD, HEBP2, SRSF7, ABHD12, ATP5F1B, PGM1, DPYSL3, RPN1, FXR1, VDAC1, STBD1, SNCG, XRCC6, TUBB2A, TBCD, PCMT1, PEBP1, HSPB6, NPEPPS, MTDH, ATP5F1C, PRDX1, ATP6V1E1, RAB18, PGLS, VAT1, AP3D1, NAA15, VAMP1, MX1, S100A8, ANXA1, ALDH3A2, EIF2S1, HADHA, CYB5R1, GSS, ACO2, HSP90AB1, PMP2, FABP5, PRKCSH, FAM120A, RPL31, PRKRA, PCCA, SDHB, RPL23, HADH, XRCC5, ANK2, CHCHD3, CEND1, SAMM50, USO1, TLCD3B, EIF2B2, ACHE, PSMA4, AP1B1, PPIB, SUCLG1, CAPZB, ERP44, PDHX, SIGMAR1, RUFY3, ME3, LARP1, ETFA, SLC1A2, ETFDH, NDUFA5, PNPLA6, AKR1B1, SERPINA1, MAPK9, PHB1, DCLK2, ACOT7, ATP5PO, NDUFB5, TMOD1, ATP1A2, HNRNPD, PHYHIPL, MRPL38, LNPEP, DLD, ATP1B1, ATP1B2, PDIA6, CAT, NDUFV1, COL6A3, ERLEC1, AKAP12, UBE2O, HSPA5, DIABLO, ERMP1, KPNB1, AP1M1, ALDH1A1, KTN1, EIF2B4, NCAM1, MSN, RAB8B, STRAP, DDX5, ALDH4A1, PGD, EMC2, EPB41L3, RAD23B, ARFIP2, ARRB1, LRPAP1, STIM1, EIF2S3, TNR, IDH2, GFM1, NAPA, CCT5, AARS1, UPF1, AK1, KLC1, PLP1, VPS52, NFS1, TUBB4A, CRYL1, TFG, NCDN, PSD3, B3GAT3, AFG3L2, ACTR1A, SLC25A12, SNX3, ANK1, LARS1, BTF3, PDCD6IP, RPS16, KARS1, ABHD16A, ASPNAT, RPN2, GRIA4, AP2A1, RPS3A, ZNF326, COPS5, PLBD2, LETM1, GNAQ, FLG, GRIPAP1, DNM1L, MYL6, DPYSL2, ADD3, MYH10, RPL17, RAB7A, ACACA, COX4I1, THEM6, SLC5A7, FKBP4, ATL1, NDUFS8, STIP1, PPIA, RAB1B, OPA3, HSP90AA1, PRDX4, CYC1, SEC23A, CSTA, ADH5, ATAD3B, MAPRE2, TPPP3, PTPRZ1, PI4K2A, STX12, PRPH, NDUFA2, MAPRE3, CFL1, YWHAH, OPTN, ACADM, SSB, LPCAT4, UBXN6, DCTN2, EPB41L1, AAK1, CCT6A, AHSA1, SUGP2, PRXL2A, MYH9, DCD, H2AC20, HRNR, NONO, VAPB, RCN1, HSD17B12, PDIA3, CISD2, ACYP2, AHCY, EPDR1, TCP1, ADAR, HABP4, CANX, GNAI2, CCT8, CSDE1, ENDOD1, MAP1A, PLEC, TFAM, ATP2A2, GOLGB1, ARPC1A, RPS14, PSMC2, CALR, PARK7, STAU2, RPL6, CTSB, MOGS, SNRPB, RPS2, CTSD, GPS1, MRPS34, S100A6, RPS3, HSPE1, CSNK2A1, DCLK1, GET3, FGF1, HNRNPH3, DNM1, RPL3, LMAN2, VSNL1, RPL26, HRG, ATP1A1, MYEF2, MT-CO2, RAB3A, DNAJB2, NOMO2, LRPPRC, GGT7, NCAN, ARFGEF2, SERPINA12, ZDHHC17, PURA, PITRM1, CRABP1, GOT1, CAND1, SLC25A20, CLTA, RPL7, TARS3, TBCB, GSTP1, COX5B, SF3B1, TMED2, SLC25A1, PSMD13, YWHAZ, OPA1, TXN, COASY, HSD17B10, TMED4, CTNNA2, DNAJB11, USP14, APOL2, DDX6, PKM, SYP, SLC27A4, SET, ASAH1, PCYOX1L, MECR, RTN3, ACADVL, HNRNPA2B1, RAB3GAP2, PGM3, AKR7A2, TOM1L2, GPD2, RHOC, HSD17B4, FLOT1, SSR1, TPP1, HTN3, DDAH1, RDH14, HSPA12A, TRAP1, EIF3G, EIF3F, EIF3B, CYCS, CPE, LDHA, SCO1, SERPINA3, KCNAB2, MVP, PTBP2, TARS1, PSPC1, COPS7A, COL1A2, HDLBP, KBTBD11, SYNJ2BP, ALDH2, AP1G1, RAP1GDS1, FABP3, TPT1, RPSA, RPL11, EIF2B5, SLC2A1, G6PD, CDK1, PFKP, MAOB, DDX39A, HNRNPA1, EPHX1, UBE2N, EEF1G, TLN1, SLC4A4, KRT2, SPTAN1, RAB10, VAPA, NEFH, BLVRA, ATP5PD, HNRNPL, FBLL1, RPL21, GLUD1, ACLY, HSPA9, VWA8, NFASC, UQCR10, SH3BGRL3, GOLGA2, RPL38, RPS21, RPL13A, DMXL2, ATP5ME, PPP3CA, GOT2, CPNE6, NBAS, RPS5, DDX1, SRSF6, RPL27A, RAB11A, NDUFB10, DYNC1H1, RPS13, HSPB1, STX1B, TUT4, CRMP1, RPL36, SLC12A5, SEC31A, NAP1L4, EML2, HSPA2, HAPLN2, MYH14, YWHAB, AIMP2, NUCLEOLIN, ALDH6A1, DYNC1I1, ACTB, RPL14, PRPS1, EEA1, HSPB8, SYNGR3, VPS33A, STUB1, CCDC6, SH3GLB2, XPO7, GFAP, GYS1, YARS1, RPLP2, LANCL1, SCG2, CAPG, RAB14, HSP90B1, ECH1, KRT5, EEF2, APP, CAPS, PDHB, CYFIP2, SACS, PC, DHRS7, PRKAR1B, APMAP, COX7C, CALU, SHMT2, GUCY1A2, EXOC3, HIBCH, TRIM2, VAT1L, LMNB2, MYH7B, CNP, UBR4, EXOC8, PPM1A, EIF5A, ATP9A, DDX3X, HNRNPC, COX6B1, TRA2B, GDI2, PAFAH1B2, AGRN, COL6A1, GMFB, PSAP, RAB11FIP5, PACSIN1, EEF1D, UQCRFS1, LMNA, NEMF, NDUFS7, CAPNS1, MAP1LC3A, GLUL, TMEM33, EPRS1, ANXA7, FGA, RELCH, HNRNPK, G3BP2, C2CD2, HINT2, SCRN1, DNM3, VPS45, COPA, PSMD3, INA, NSF, CLCN7, EIF4G1, CRYZ, GPX4, FAF2, PLD3, UQCRQ, SLC25A29, KIF21A, COX6C, CHAT, RPS19, CCT3, CSE1L, HSPD1, YWHAQ, FASN, HNRNPUL2, P4HB, HK1, KRT1, GANAB, TTC1, GABARAPL2, RPS7, RPS10, IGSF8, RDX, PLCD1, ATP5MG, GLO1, FKBP9, CPD, PARP1, MAP1B, USP5, EIF4A2, EIF3L, EPPK1, COTL1, KCNA1, ARF4, DMKN, EMC10, SFXN3, CAPRIN1, STT3B, RTCA, RPS11, RABEP1, PSMB4, RPL22, AIMP1, SYNJ1, TBCA, FBXO2, CS, HEBP1, PPP2R1A, RAC3, ATP6V1D, OGDH, EIF3E, DPYSL5, FKBP2, PEA15, SLC25A3, DARS1, GBA2, NEFM, CMAS, CAP2, ACSL6, CYB5R3, KIF1A, NIPSNAP3A, ARL6IP1, PRDX2, RPL10A, S100A12, NDUFA6, STAT3, EHD3, ATP5PB, RDH13, HSPH1, APRT, PRUNE2, PSMC5, VCL, LAMC1, HP, GAPDH, NDUFA13, CLCN6, SDHA, MTCL3, IDH3G, LAMP2, TM9SF2, PDK3, SAR1B, BSCL2, SERPINB3, HBB, SNAP25, SRRM2, SCYL1, TOMM34, PALM
